Paper: PMC11677261
Source: Rummagene, which extracts columns of genes from supplementary tables. Genes are given as human symbols even where the study used another organism, and not in the table's order.

Column: ncrna-10-00060.nxml-Table_1-Gene_Symbol
Genes (17): UBE2S, E2F7, KIF23, CLTC, ANLN, EML4, RIF1, CACUL1, CCNB1, NCAPG, PCNP, MAD2L1, MKI67, BIRC5, PDS5A, SEPTIN10, ZWINT
